Paper: PMC11536262
Gene lists read by software from the paper's tables and supplementary files (Rummagene). Names were converted to human gene symbols, whatever the organism studied; row order is not kept.

Column: DataSheet1.pdf-19-Unnamed_0
Genes (54): ACTB ARG1 B2M B3GAT1 BTLA BTRC CCL11 CCL2 CCL22 CCL24 CCL3 CCL4 CCL7 CCL8 CD226 CD27 CD274 CD28 CD3D CD3E CD3G CD40LG CD47 CD48 CD69 CD96 CDH1 CSF1 CSF2 CSF3 CTLA4 CX3CL1 CXCL1 CXCL10 CXCL11 CXCL13 CXCL5 CXCL9 FCGR3A FGF2 GZMB HAVCR2 HGF HLA-DRB1 ICOSLG IDO1 IFNA1 IFNG IL1B IL2 IL2RA IL4 IL5 RPL13A

Column: DataSheet1.pdf-20-IL6
Genes (47): CXCL8 IL10 IL12A IL13 IL15 IL16 IL17A IL18 IL20 IL21 IL23A IL27 IL31 IL7 IL9 ITGAM KLRC1 KLRC2 KLRD1 KLRF1 LAG3 LAMP1 LIF LTA MIF MMP1 NCAM1 NCR1 NCR2 NCR3 PDCD1 PDCD1LG2 PRF1 SELL SLAMF7 TIGIT TNF TNFRSF1B TNFRSF8 TNFRSF9 TNFSF10 TNFSF12 TNFSF13 TNFSF13B TNFSF9 TSLP VEGFA
